Paper: PMC5078799 (part 1 of 7)
Gene lists read by software from the paper's tables and supplementary files (Rummagene). Names were converted to human gene symbols, whatever the organism studied; row order is not kept.

Column: srep35815-s3.xls-Different_IPA_Pathways-Inflamation-related_Gene_Set; srep35815-s2.xls-Inflammation-Related_Fig_2H-Microarray_Results_for_Fig_2H
Caption: Supplementary Excel File 2 (Dataset 2)
Genes (455): MAP2K2, PSMB2, C5, SNCA, AKAP13, CAT, RXRA, ADSS2, TBK1, TNFSF4, MAN2C1, HLA-DPB1, ADK, RAB27A, GNB2, PIK3R1, SLC22A4, PHF1, TNFRSF1A, RAD23B, CD55, DDB1, ATF6B, MUC1, ABCB1, ABCA7, VRK1, CD46, TCIRG1, RRN3, CPVL, SLAMF6, CEP68, CD44, SELPLG, ST6GALNAC4, PREP, MTA2, H1-2, PSMB8, CYBB, AQP9, RPS6KA5, IRF3, TNS3, FCGR2B, NQO2, SND1, RPS24, SPARC, GNAI2, PPP3CA, TNFRSF8, AIF1, RUVBL1, TRADD, KIR3DL2, DARS1, MGAT2, CEBPA, PILRA, CRY1, JAM3, KEAP1, ACLY, HMGB1, IL18R1, SEC24B, FLNA, PRDX2, IL27RA, HPRT1, RRP15, EWSR1, STAT1, ELF1, USP11, VNN2, CPNE1, TRAK2, PRMT3, MAP3K3, ATXN1, IDUA, SSBP2, GRSF1, CACNA2D4, GSTO1, DUSP14, TBC1D9, EIF1B, TNFRSF10A, HDAC4, TFG, CYP2E1, MYCBP2, CLEC4A, M6PR, TRAF3IP2, MTHFD2L, CORO1A, ATG5, IKZF3, HLA-B, PLEKHA1, PDE5A, ID2, ACO1, LCK, CD86, MXD3, EGLN2, NR2C1, TREM1, GMEB1, RALGAPA1, LYPLA2, NONO, SNX3, HSP90B1, RASSF1, RPS13, BAK1, ZFHX3, ACTB, TLR7, PITPNA, CD164, GBP2, TNFRSF25, TIA1, RNASEL, NFAT5, FCER1G, CD52, FYN, PGK1, PSME2, HLA-DPA1, PRDX5, TXN, LSM7, DPP4, BMF, CD48, HLA-A, TRAM1, TLE1, HSPA5, ERH, TAPBP, PSMB9, FAU, PLCG2, CHUK, XBP1, PPP3R1, VAV3, RPS17, MAML1, SERINC3, RASGRP3, ACVR1, RAB10, TMEM127, SIGMAR1, MFHAS1, PIM1, CSF3R, DYNLL1, AMY2B, OPTN, MTR, STX8, CASP8, AMY2A, CD63, DNAJB11, ORAI1, FHIT, COX6A1, IRF1, WNK1, LY9, NCSTN, ILK, MEI1, POLB, ECHDC1, SNN, RAB2A, GTF2H4, BTN2A1, SFTPD, PTPN1, VCL, POLA1, PROS1, NR2C2, ADARB1, HLA-DMB, BAX, RFLNB, CHM, SNRK, NAPA, PCM1, PTGER4, NT5E, IFNGR1, MAP3K14, TSPO, PARP1, KLF13, IFNG, CSTB, ERN1, BORCS6, IRF8, MTX1, TPMT, IDS, LGALS3, FBXO32, UBE2H, SIPA1, SEC62, USP4, CD34, CAPN2, PTPN6, HLA-C, PHF11, CD226, PTK2B, HMGCR, WRN, SCD, PSMB5, NUDCD2, FKBP1A, CBY1, VARS1, RPS6KA4, MERTK, ACADVL, MIER1, FDFT1, TPI1, ESRRA, FAF1, MBP, GAR1, BCL6, NUMB, ATP11C, PPP2CA, MAFG, FDPS, TFRC, PTPRC, LST1, PSENEN, MFN2, DICER1, HPGD, TRAF5, CSF1R, IL12A, TCP1, HRAS, ARRB2, RPL19, TGFBI, CR2, TUBD1, DNASE2, ACSL1, SPRED1, MARK2, NDUFA3, NUP62, UQCRB, RECK, NQO1, MS4A7, ADAM17, SIGIRR, PTPN11, SNRNP200, PHIP, APLP2, CDK5R1, FRAT1, ARFGAP1, TLR1, BNIP3L, ATP5MJ, RBM12B, SMPD1, SMAD7, C9orf72, TLR8, MAN2A1, ANXA1, ITGA4, PRMT2, HSPE1, TCF7, RHOA, USP15, TICAM1, BMI1, PKN1, PRKCZ, APRT, G3BP2, PIK3CD, CASP3, BRWD1, LRP1, TAP2, HLA-F, HCK, RALB, HIF1A, KIF1B, MAPKAPK2, HNRNPR, EEF1E1, CYBA, ALDOB, C3AR1, FURIN, SOCS2, TANK, GZMB, TWSG1, S1PR4, GADD45A, RELA, GPR65, RSU1, PDGFC, FLT3LG, DENND11, LTBP3, CHD4, MRFAP1, CHSY1, SYVN1, CASP5, IFRD1, EPSTI1, TGFBR3, NFKB1, CTSD, NOTCH4, FASTK, PPP1R8, S100A4, IFIH1, NINJ1, MAP2K3, NR3C1, MAP3K8, PPP1CA, CXCL5, PRNP, CD38, TBC1D10C, TRAF6, IL15, CDK6, BIRC3, ACTA2, GLB1, TRIM28, GFUS, RELB, LILRA2, TUBB1, BIRC2, TSPAN33, MED16, RO60, HSPD1, PHYH, BTK, EIF3E, PKD1, IL11RA, CFH, RFTN1, PPFIA1, PTMA, BID, ZNF207, CASC3, SIRT1, VPS37C, EEF1G, ABCC4, LILRA3, NOTCH2, PRKCB, SLC2A3, BUD23, DPYSL2, MTHFR, FAS, GSTK1, ATP2C1, SLFN5, LILRA4, IDI1, IFNGR2, ARIH1, TGFBRAP1, LTB4R, EEF1A1, LDLR, BANK1, PFN1, PTPN22, SLC4A2, LMO4, ANXA2, IFNAR2, HNRNPK, RNF5, YY1, IDE, ABCB10, PTEN, PTGS1, TP53BP2, PGRMC1, RAB31, TOPBP1, SLAMF7, AGFG1, DEK, RPL31, PRDX1, IL17RA, HSD17B8, VCP, PPARD, MSN, POR, CDKN1B, GAA, SHARPIN, RBM38

Column: srep35815-s3.xls-Different_IPA_Pathways-Hypertension-related_Gene_Set; srep35815-s2.xls-Hypertension-Related_Fig_2G-Microarray_Results_for_Fig_2G
Caption: Supplementary Excel File 2 (Dataset 2)
Genes (117): NETO2, ZNF827, VAV3, PGM2, AFF3, GNAI3, NDFIP2, BNIP2, GLO1, ARHGEF1, CMTM7, CYBB, CHM, CD34, MYNN, NR3C1, MTHFS, DENND11, DBP, CYRIA, HNRNPU, LDLR, FNDC3B, CASP8, SPPL2A, FKBP1A, FKBP2, NLRP1, HAGH, KYNU, CFH, CPD, TMX1, GYPC, KCTD15, GPC2, ILK, ZNF274, CCDC50, PDE5A, PBX3, FAF2, PDE12, RANBP3, SNTB1, ATMIN, DNAJB11, SYNCRIP, TRAM1, GUK1, PTGS1, NOTCH4, XBP1, DTX3, CHN2, AFTPH, ZFYVE27, AMD1, GMFB, MTHFR, CYP2E1, SCYL2, ARL8B, TM9SF2, ZNF532, BMPR2, ATL3, TMEM97, BCAT1, TACC1, TMED5, ATF6, HIF1A, PHKB, PPP1R12C, DNAJB9, ABCF2, BAZ1A, PIGN, RAB1A, POLR3B, ABLIM1, TMEM129, ACTR6, ZNF800, CALML4, APTX, ADD1, FBXO32, BTBD7, LMBRD1, SNCA, CYBA, CBX7, STK39, PPARD, ATP2C1, TRMU, HMGCR, PIGA, ST8SIA4, RGS2, SPARC, SEC23B, CLCN6, DCUN1D5, CDC7, GZMB, MUS81, NR1H2, TMEM204, OSBPL11, ATP6V1A, CYB5R3, PARP1, APOL3, SP3

Column: srep35815-s3.xls-Different_IPA_Pathways-Renin-Angiotensin_Signaling
Caption: Supplementary Excel File 2 (Dataset 2)
Genes (27): ATF2, MAP3K1, CCL2, MAPK8, PTGER2, PTK2B, MAP2K1, PTPN6, STAT3, PRRT2, NOX1, JUN, JAK2, ASAH1, DAG1, ACE, RAF1, PTK2, ROS1, GRB2, MAP2K2, ATP8A2, MAP2K4, SHC1, XYLT2, CCL5, STAT1

Column: srep35815-s3.xls-Different_IPA_Pathways-Nitric_Oxide_Signaling_in_the_Cardiovascular_System
Caption: Supplementary Excel File 2 (Dataset 2)
Genes (27): ADRB1, ARG2, ADRB3, PRRT2, PLN, MAPK3, ESR1, CAV1, PSEN1, SIK2, SLC7A1, PDE5A, CALM3, VEGFA, GC, LAMA1, VCL, BDKRB2, SHC1, MAP2K1, MAPK1, PRKG1, NOS3, MAP2K2, KDR, AKT1, MTG1

Column: srep35815-s3.xls-Different_IPA_Pathways-FAK_Signaling
Caption: Supplementary Excel File 2 (Dataset 2)
Genes (60): DOCK1, BACH1, XYLT2, HMMR, RAD21, CASP3, MMP8, NCKAP1, OCRL, HSPA4, PDGFRA, WDR48, PXN, DDX17, SCAMP1, FYN, CRK, SOX17, VCL, PDK1, AKT1, POLR1B, EGFR, SULF2, GPC3, PTK2, EGF, CSF1, MAPKAPK2, WTAP, NRG1, CAST, PEX2, ARHGAP26, ASAP1, RUFY3, TPM3, CSK, PRAME, SET, BIRC5, LAMC2, TRH, GPM6A, PRKAR1A, SRC, ADRB1, PTEN, RAB27A, ROCK1, TGIF1, BTC, KEAP1, GRB2, TENM4, HTR2C, JAM3, SYNJ1, WAS, PLXNA4

Column: srep35815-s3.xls-Different_IPA_Pathways-Actin_Cytoskeleton
Caption: Supplementary Excel File 2 (Dataset 2)
Genes (54): ABI2, ARHGEF6, NCKAP1, ARHGEF12, CDC42, GNG12, DDX20, BRK1, MAPK3, ARHGEF4, GSN, GIT1, TP53, ARHGAP35, FLNA, PTK2, DIAPH3, MAPK1, ARHGEF7, WASL, PXN, F2, APC, SHC1, BAIAP2, IRF6, SRC, WASF1, RHOA, FGD1, GRB2, EGF, ETV5, XYLT2, CFL1, CYFIP2, AKT1, WASF2, VCL, PML, DOCK1, PIP, ARHGEF1, FGD3, LBP, CRK, CD14, NUCLEOLIN, TMSB4X, FN1, SLC9A1, TRIO, LIMK1, F2R

Column: srep35815-s3.xls-Different_IPA_Pathways-Left_Ventricular_Dysfunction
Caption: Supplementary Excel File 2 (Dataset 2)
Genes (84): RXRA, ERCC4, FKBP1B, MB, CEBPA, CHGA, EGFR, CPT1A, NR3C2, ATP2A2, PLIN5, MAPK7, DTNA, RGS6, LAMA4, ADRB2, FSTL3, SMURF2, IRX4, EPO, TNNT2, RCAN1, MYH7, AGTR1, NOS3, PKNOX1, HMGA1, NT5E, RNLS, CDKN2A, TNNC1, FBXL5, BLM, PFKM, MYBPC3, PBX3, GAA, NOS1, CSF3R, TPM1, FEN1, PDE5A, ABCC8, SLC8A1, ESR2, LDB3, PPARG, CACNA1E, ITGB3, PRDM16, PTPN11, PLK1, CKMT2, IL33R, MIB1, KCNJ11, VAV2, MUS81, ADRA2A, CACNA1B, PPP3CB, HTR2B, SUMO2, PBX2, CAV1, PRKAA2, GPX1, ACTC1, IL1RAP, STAU1, ADRA2C, GLP1R, HDAC9, VDR, FGF23, EPOR, ACE, MAST1, PTGIR, MYLK3, VAV3, UBC, ADRB1, GLA

Column: srep35815-s3.xls-Different_IPA_Pathways-Hypertension_Pathway
Caption: Supplementary Excel File 2 (Dataset 2)
Genes (136): GMFB, CPD, ATP6V1A, HNRNPU, FKBP1A, NDFIP2, NETO2, PDE12, UBC, NOS3, NOTCH4, RAB1A, DBP, UBE2D3, HTT, PPARD, GYPC, NR1H2, FAF2, TGFBR1, CHM, PGM2, DNAJB9, TP53, NR3C1, GLO1, PBX3, BRCA1, CHN2, PIGN, MTOR, ARNT, ABCF2, NKX2-3, HAGH, BCAT1, LMBRD1, TSC22D3, RAC1, CYBA, CDKN2A, BORA, UBE2L3, SIRT1, NOS2, APTX, KCTD15, SRF, PIGA, AR, HMGCR, CASP8, KYNU, ATL3, DCUN1D5, AMD1, PTGS2, GZMB, HIF1A, ADD1, IRS1, MTHFS, CYBB, RANBP3, CDC7, PHKB, BAZ1A, CBX7, SUMO2, DTX3, MYNN, VHL, CD34, CASP1, EPB41, AFF3, OSBPL11, CALML4, FOXO3, MARCHF2, ARL8B, CFH, MDC1, CHEK2, FBXO32, CYP2E1, PPP1R12C, AFTPH, BCL6, PARP1, ERG, POLR3B, CLCN6, NLRP1, PTGS1, BMPR2, DNAJB11, UBE3A, EZH2, FNDC3B, ACTR6, MYC, CYB5R3, RB1, GPC2, FKBP2, LDLR, PDE5A, BTBD7, GSTP1, ATMIN, ILK, PCGF2, MTHFR, ABLIM1, ATF6, MPP1, FOXO1, GUK1, CMTM7, BNIP2, PRKCA, MRTFA, GNAI3, KLF13, IL6, CCDC50, SELL, ATM, CDKN1A, ARHGEF1, ATP2C1, CYRIA, METTL17, DENND11, MUS81

Column: srep35815-s3.xls-Different_IPA_Pathways-VEGF_Signaling
Caption: Supplementary Excel File 2 (Dataset 2)
Genes (21): VEGFC, ARNT, XYLT2, BAD, DAG1, GRB2, KDR, VEGFD, ELAVL1, NR0B2, PTK2, PTK2B, SH2D2A, NOS3, VEGFA, SHC1, FOXO1, VCL, PXN, SRC, AKT1

Column: srep35815-s3.xls-Different_IPA_Pathways-Inflammation_of_the_Artery
Caption: Supplementary Excel File 2 (Dataset 2)
Genes (54): AKT1, IL17RB, TERT, CAV1, PRKCZ, TLR9, SIGMAR1, IL10, MYC, PIP, APOE, IGF2, SCARB1, LRP1, DYNLL1, STAT5B, TSPO, IFNGR1, NR3C1, SCAP, TRAF6, PSEN2, MYDGF, TLR7, SGK1, UBC, ADA2, APOC3, TCF3, STAT5A, IL6R, SP1, PRKD1, ACAT1, ELN, SSBP2, USP25, TNF, ELK1, IGF2R, CASP8, JUNB, TK1, CASP3, CASP9, IL1RN, PSEN1, SYK, IL6, ANKH, GATA3, APP, TUSC2, SCP2

Column: srep35815-s3.xls-Different_IPA_Pathways-Atherosclerosis_Signaling
Caption: Supplementary Excel File 2 (Dataset 2)
Genes (24): CCR2, IL6, CD36, CCR3, VCAM1, MSR1, MMP1, GLG1, MMP9, IL1B, ICAM1, SELPLG, TNF, TNFRSF14, CXCR4, CD40, MMP3, CD40LG, MMP13, LPL, CCL2, TF, TNFSF14, TNFRSF12A

Column: srep35815-s3.xls-Different_IPA_Pathways-Blood_Flow
Caption: Supplementary Excel File 2 (Dataset 2)
Genes (34): VEGFA, SRF, EPO, PLG, HIF1A, ESRRG, FGF2, LRP1, TRH, CITED2, NPY, PTK2B, KNG1, ERBB2, NOS3, SHH, VIP, BDNF, CXCL12, AVP, PTGS2, TGFB1, ETS1, NOS1, ACE, GSN, CDKN1B, SERPINC1, MEOX2, ERBB4, APP, TREM1, CYBB, KCNK2

Column: srep35815-s3.xls-Different_IPA_Pathways-Calcium_Signaling
Caption: Supplementary Excel File 2 (Dataset 2)
Genes (24): CABIN1, HDAC9, MAPK3, RCAN1, GRIK1, TRDN, ATP8A2, SLC8B1, ATP2C1, CALR, MICU1, CREB1, AKAP5, MAPK1, TLX2, LRPAP1, CASQ1, CAMKK2, ASPH, LETM1, MCU, NFATC1, CAMK1, WDTC1

Column: srep35815-s3.xls-Different_IPA_Pathways-Endothelin-1_Signaling
Caption: Supplementary Excel File 2 (Dataset 2)
Genes (18): ECE1, EDNRB, GRB2, GC, EDNRA, EDN1, SHC1, XYLT2, HSPG2, GPLD1, ZHX2, MTG1, PTGER2, ASAH1, SRC, GAB1, PRRT2, DAG1

Column: srep35815-s3.xls-Different_IPA_Pathways-IL-6-_Signaling
Caption: Supplementary Excel File 2 (Dataset 2)
Genes (33): LBP, CYP19A1, MAPK8, CD14, CRP, MAP2K3, TAB1, STAT3, VEGFA, TNFAIP6, MAP2K7, MCL1, JUN, IL6R, SOCS3, TRAF6, SOCS1, MAP2K6, SRF, GRB2, IL6, SHC1, RAF1, TRAF2, AKT1, MAPKAPK2, JAK2, XYLT2, IRF6, PTPN11, A2M, MAP2K4, IL1B

Column: srep35815-s3.xls-Different_IPA_Pathways-NF-kB_Signaling
Caption: Supplementary Excel File 2 (Dataset 2)
Genes (39): CD40, FADD, CD40LG, TAB1, TRAF2, TRAF6, EGF, TNFAIP3, TNFSF11, BMP2, TRADD, MYD88, MAPK8, TNFSF13B, UBE2N, TDP2, MAP3K1, UBE2V1, IL1B, AKT1, TBK1, EIF2AK2, MALT1, IRAK4, CARD11, TNIP1, TRAF5, TANK, TIRAP, TAB2, NGF, IRAK1, LTA, LCK, LTBR, CARD10, BMP4, PELI1, MAP3K3

Column: srep35815-s3.xls-Different_IPA_Pathways-STAT3_Pathway
Caption: Supplementary Excel File 2 (Dataset 2)
Genes (18): CDC25A, PIAS3, CISH, JAK2, MTG1, MAP2K1, MAP2K2, BCL2, STAT3, NDUFA13, TYK2, MYC, MAPK8, RAF1, RAC1, PIM1, TCEAL1, SRC

Column: srep35815-s3.xls-Different_IPA_Pathways-Blood_Pressure
Caption: Supplementary Excel File 2 (Dataset 2)
Genes (128): HSPB8, FSTL3, ADORA2A, FKBP1B, STC1, MKKS, EFNB1, ECE1, LEPR, NISCH, RDX, CD44, TNFRSF1B, CTSB, PTGS2, WEE1, HTR2B, EDN1, PPME1, BMAL1, PLAUR, DMTF1, CLEC1B, S1PR1, P2RX4, ADM, ERAP2, PLCB1, ANGPT2, KEAP1, GNAQ, ITGB3, MYH9, OXSR1, MAOA, SDC4, HIF1A, PLOD2, GPSM1, SHC1, FSTL1, GRK2, ATP2A2, PLAT, RGS2, CD274, GLA, BGN, PDLIM5, SOD2, CACNB3, ATP1A1, IRS2, ARG2, VCL, MED27, ATP2B4, SET, LRP5, GPER1, CAVIN2, F11R, DNAJA3, TLCD3A, SRD5A1, DDAH1, E2F2, RGS5, TK1, GTF3C3, PSEN1, APP, PLD1, GRK4, GPX1, PLAU, TFRC, ABCA1, EPAS1, OCRL, RNLS, ADH5, LARP1B, PEG10, ARL2BP, STK39, F2R, SEC24C, ACTA2, CYBA, RAC1, CAV1, CD34, COL5A1, TNFSF10, DCAF7, TRPC6, AMFR, CYTH2, APEX1, PTGS1, UBE2M, F2RL1, ADCY6, VEGFC, NCKIPSD, WDR33, DUSP1, ADRB2, SGK1, BMPR2, IL6, THBS1, ACVRL1, USP48, ABCC1, WDR36, HMOX1, GRB10, STAT2, NOS3, PARP1, UCP2, RENBP, IER3, CD47, PCDH10, CDH13

Column: srep35815-s3.xls-Different_IPA_Pathways-CVD_Targets
Caption: Supplementary Excel File 2 (Dataset 2)
Genes (17): RERE, UTP14C, NFATC1, ADA2, ALDH3A2, SLC25A4, PPP1CA, DPYSL3, GDNF, AKT2, RAPGEF3, TAB1, CAMK2A, MAPKAPK2, STAT5A, RUNX1, APOL3

Column: srep35815-s3.xls-Different_IPA_Pathways-Compiled_List_of_All_Pathways
Caption: Supplementary Excel File 2 (Dataset 2)
Genes (1039): SNRK, NFATC1, LYPLA2, CR2, RASGRP3, CASP8, RUFY3, EPO, RRN3, BMF, ACVRL1, TP53BP2, SOCS3, HCK, THBS1, AVP, ERN1, CPD, TIA1, DARS1, POLA1, SIPA1, LTBR, SLC8A1, PRDX5, ICAM1, FDFT1, TGFBI, PLAT, TRIO, ATF6B, HPRT1, NLRP1, ARHGAP26, KCNJ11, PSEN1, TNFRSF1B, ST8SIA4, PKN1, WDR36, ETV5, CFH, IRAK4, LILRA4, TGFBR3, AMY2A, DNAJB11, LMO4, TSC22D3, METTL17, BTN2A1, CAMK2A, TNIP1, TNFRSF8, CRY1, KEAP1, ITGB3, ILK, SCYL2, RNF5, DEK, EGF, SEC24C, STX8, MS4A7, GLO1, ATL3, PHIP, TNFSF14, ARHGEF4, ARHGEF6, TDP2, TM9SF2, PML, APRT, RAD21, TFG, FDPS, NETO2, PBX2, CYBA, APOE, HSP90B1, ABCC8, HTT, CYBB, RPS6KA5, PIK3R1, NFAT5, PEG10, PELI1, IRS2, GNAQ, ANXA2, GDNF, PCM1, HSD17B8, LAMC2, NUP62, CDK5R1, RPS24, TLR2, SCAMP1, LMBRD1, USP4, CDC25A, PSMB9, PPARG, MYNN, TRH, FOXO1, HLA-DMB, GRK2, MCL1, PSEN2, HMGB1, PTPA, MAP2K1, IFNG, TNNC1, SEC23B, EGFR, A2M, TNFRSF14, SRC, ATP2C1, NCF1, PIGA, PDE12, LARP1B, RCAN1, PTMA, PDGFRA, ERAP2, ADRB1, RERE, H1-2, CEP68, PPP1R8, SMPD1, PFN1, PKNOX1, EWSR1, EPSTI1, RDX, AMD1, IL1RN, CXCR4, BANK1, PTPN11, MAOA, DNAJB9, PREP, HSPG2, AQP9, SLC8B1, HDAC9, IRF6, TANK, STAU1, FADD, MEI1, LDLR, NR2C2, GPLD1, MAP2K4, UBC, ERH, CBX7, PTK2, IL6R, CAMKK2, PRKCB, MMP9, GRSF1, ZFHX3, CXCL5, SLAMF6, ID2, PLIN5, PHF1, LILRA2, ARHGAP35, CSTB, RNLS, ACTC1, KYNU, F2R, BCL6, EFNB1, HSPA4, IL1RAP, BIRC2, CREB1, GIT1, PIGN, PPARD, DDB1, TLR9, ARHGEF12, DOCK1, C3AR1, PHYH, SGK1, IRX4, TSC2, LETM1, PSENEN, ORAI1, TPM3, RALB, SLC7A1, MMP8, CMTM7, MED27, IRF1, IL12A, PRRT2, TLR8, OCRL, PRMT2, IL1B, XBP1, MAN2C1, ABLIM1, USP11, SSBP2, MCU, RPL19, FKBP1A, RBM12B, PPP3R1, SHC1, OPTN, JUN, IFRD1, NR2C1, EGLN2, GSTO1, CHD4, PLOD2, CCL2, PSMB2, ZNF207, F11R, VAV3, BORA, NOS3, BGN, AKAP13, ADARB1, TPM1, NGF, NDFIP2, PRNP, LTBP3, PRKD1, GLA, ACE, SERINC3, TPI1, MB, STAT1, CEBPA, RAB27A, TRPC6, TMX1, NDUFA3, HLA-A, PROS1, MAPK3, SULF2, NR3C1, VEGFC, MYD88, LST1, TNFRSF25, TMEM129, MEOX2, TBK1, ATMIN, NDUFA13, PIAS3, CITED2, BMI1, PRDX2, WNK1, E2F2, NOTCH2, AKT2, SUMO2, ADM, COL5A1, TMED5, PRDM16, BDKRB2, MUS81, ITGA4, RPL31, BDNF, PLAUR, DDX17, BACH1, VHL, SCAP, HDAC1, STAT5A, GRK4, GNB2, LILRA3, MTHFD2L, DPYSL2, CSF1, HTR2C, HPGD, BLM, RGS2, GFUS, RO60, GTF3C3, CASP5, APEX1, PRAME, ZNF274, CDH13, PLN, IL10, CD44, RPS17, MTX1, WEE1, CD36, GUK1, UBE2V1, IRAK1, MUC1, ADK, LRPAP1, ERBB4, NKX2-3, PLAU, CHN2, CSF1R, SNN, CORO1A, NQO1, PARP1, IL6, CLCN6, RAF1, XYLT2, WDTC1, NONO, GMEB1, ERBB2, VCP, CD46, CYB5R3, NR1H2, SYNCRIP, PDGFC, TMEM127, CBY1, CCL5, NOS2, SEC24B, RAPGEF3, ACLY, GZMB, CYFIP2, CHEK2, SHH, CSF3R, TGFBRAP1, LBP, TNNT2, RNASEL, ECHDC1, DIAPH3, AR, MFN2, TGFB1, MBP, PLXNA4, TCP1, PRKAR1A, STAT2, SPARC, SEC62, RUVBL1, CABIN1, PTGER4, LTA, VAV1, ABCC4, ADORA2A, ARL2BP, ACTA2, AMFR, TNFAIP6, MGAT2, PGM2, AKAP5, PHF11, ROS1, SMAD7, GBP2, DNASE2, PKD1, RUNX1, ARHGEF1, BMAL1, TCEAL1, ARL8B, BRK1, ESR1, DCUN1D5, HNRNPK, DICER1, TAPBP, MAN2A1, GPER1, TENM4, STAT3, GLP1R, CCDC50, IRF3, SCD, TCIRG1, EDN1, CPNE1, NANOG, ECE1, KLF13, BRCA1, GPSM1, GAR1, LCK, PTPN6, FN1, ABCF2, DTNA, RALGAPA1, ADAM17, ATXN1, GSTK1, UBE2N, CARD10, KCNK2, TCF3, CALM1, PRDX1, CXCL12, TRAK2, TGFBR1, G3BP2, CD226, BTK, PIK3CD, MAP2K6, ACVR1, TUBD1, ESRRG, RAB2A, RAD23B, CD55, TAP2, MED16, BTBD7, WASF1, ACTB, FRAT1, PDE5A, RPS6KA4, PFKM, WASL, PEX2, GPX1, TSPAN33, NR3C2, PPP3CA, TUBB1, NAPA, ROCK1, FLT3LG, FGF2, SLC2A3, CPVL, SLAMF7, CACNB3, TRMU, POLR1B, GYS1, MXD3, BAX, EDNRB, MAP3K14, ERG, BMP4, TGIF1, DPYSL3, HLA-C, PSME2, DCAF7, NFKB1, ANXA1, NT5E, PPME1, AKT1, GTF2H4, MYBPC3, IL4, GNAI3, PBX3, CD38, CKMT2, OXSR1, PILRA, PTK2B, PRKCZ, TF, STAT5B, MAPKAPK2, WDR33, ADRB2, FAF1, PTGIR, MFHAS1, VDR, TRDN, COX6A1, FSTL3, CDK6, NR0B2, ACAT1, SELPLG, TMEM204, KDR, CACNA1B, RGS6, GPC2, BCL2, POLR3B, CASC3, CALM3, VARS1, TLE1, GPC3, GSN, SMURF2, MAPK7, ASPH, GRB2, ESR2, JAK2, UQCRB, TXN, DPP4, ANGPT2, RGS5, MYCBP2, TOPBP1, SRF, EIF1B, WASF2, ATP8A2, IGF2R, FASTK, CALR, C5, CYTH2, MAST1, USP25, S100A4, RB1, ACSL1, TNF, TRAM1, S1PR1, TRAF6, TREM1, MTR, PCGF2, SCP2, TNFRSF12A, CPT1A, PGRMC1, PRMT3, CTSD, TERT, CTSB, UCP2, RAB1A, RFTN1, SP3, MMP3, MYC, NOS1, EPAS1, PDLIM5, HNRNPU, BORCS6, IRF8, AMY2B, GRIK1, CAVIN2, LGALS3, DDAH1, DTX3, RAB10, FKBP1B, NUCLEOLIN, ZNF532, IDI1, MYH9, NCKIPSD, BID, CD47, EIF3E, SLC4A2, TNS3, ADRA2A, ASAP1, BNIP3L, TPMT, DDX20, HSPE1, TLX2, VRK1, RPS13, MYDGF, RRP15, DUSP1, CDKN1B, SIK2, F2RL1, FSTL1, PLG, TRADD, ABCB1, THEM4, TSC1, HLA-B, TMEM97, STC1, MAPK1, TSPO, ZFYVE27, GLG1, IRS1, WRN, YY1, VCL, UBE3A, PGK1, LAMA4, FHIT, MPP1, FURIN, TRAF2, PIP, VEGFD, HMMR, SIGMAR1, CDKN1A, HIF1A, KIR3DL2, STK39, SPRED1, MAPK8, BUD23, SNRNP200, CHM, DENND11, USP15, SLC25A4, ATP2B4, PTGS1, KNG1, BIRC5, ATP11C, RHOD, BNIP2, PPP3CB, MAML1, MYLK3, SIRT1, SOX17, TLCD3A, SFTPD, FAS, ATM, SET, LAMA1, FBXO32, POR, ARNT, PSMB8, CLEC1B, ARHGEF7, EPB41, TMSB4X, GMFB, JAM3, NCKAP1, PRKG1, TNFSF13B, GLB1, SHARPIN, MDM2, DAG1, IFNGR2, CISH, LSM7, MTHFR, LRP1, ABCC1, RASSF1, SOCS2, RBM38, ZNF827, PTGER2, CD63, MAFG, ZHX2, ARRB2, IER3, CACNA2D4, HTR2B, FGD3, DMTF1, CHUK, CDKN2A, PRKCA, PXN, CRK, VPS37C, PLCG2, BMP2, SH2D2A, GPM6A, IL17RB, TNFSF4, KIF1B, CHGA, GC, EIF2AK2, MAPK8IP1, JUNB, ANKH, ADCY6, TBC1D9, ATP1A1, IL11RA, EPOR, SND1, FYN, TACC1, HLA-DPA1, GNG12, IFNAR2, TNFAIP3, PTPN1, IGF2, IKZF3, UTP14C, RXRA, MSR1, PITPNA, NUDCD2, DYNLL1, CRP, USP48, GNAI2, LRP5, CASP3, PTEN, CAMK1, ACTR6, SELL, SNX3, SLFN5, DUSP14, SLC22A4, PCNA, NISCH, MKKS, PSMB5, SOCS1, SLC9A1, CD34, IDUA, SPI1, F2, HNRNPR, CCR2, CARD11, CAST, GAA, MARK2, ADSS2, ASAH1, APTX, MMP13, ADH5, CHSY1, MSN, EEF1A1, CCR3, ELAVL1, P2RX4, GATA3, ABCA1, TWSG1, IL33R, HMGCR, CAV1, IDS, ST6GALNAC4, MAP3K3, IFNGR1, HRAS, MMP1, FBXL5, NPY, DNAJA3, KCTD15, MAP2K3, CD274, PLEKHA1, PRKAA2, TNFRSF1A, CD52, TNFSF10, IFIH1, APLP2, DBP, TCF7, TICAM1, APOL3, TRAF5, SNCA, CD164, ABI2, PLK1, PTPRC, ADD1, POLB, INPP5D, TLR1, MTA2, CDC7, VIP, M6PR, S1PR4, UBE2M, SYVN1, ACO1, BMPR2, TUSC2, HMOX1, CD40LG, SRD5A1, WAS, SYK, TLR7, BRWD1, HSPD1, CD48, ADRA2C, PIM1, TK1, FAF2, RSU1, ABCB10, HDAC4, TRIM28, EZH2, NCSTN, FAU, ETS1, TNFRSF10A, NINJ1, CASP9, RECK, RFLNB, OSBPL11, BTC, MALT1, MAP3K5, TAB1, LIMS1, ESRRA, APOC3, GPR65, C9orf72, MPO, SYNJ1, CYRIA, TP53, FNDC3B, MTHFS, FCGR2B, BCAT1, PLCB1, HLA-DPB1, NOTCH4, HAGH, MIER1, MAP3K8, WDR48, MAP3K1, RAB31, HSPB8, CD40, RENBP, CSK, UBE2D3, SDC4, UBE2L3, BAK1, LIMK1, NOX1, IL17RA, FOXO3, PCDH10, SPPL2A, MYH7, CACNA1E, LTB4R, CALML4, LEPR, SP1, TIRAP, MRFAP1, ADA2, APP, CD14, ADRB3, MAP2K7, SCARB1, GYPC, SIGIRR, ELF1, GRB10, CYP19A1, ARG2, MICU1, HSPA5, TAB2, SNTB1, NRG1, ABCA7, ATG5, BIRC3, VCAM1, MAP2K2, BAD, NQO2, ACADVL, CFL1, AFF3, TRAF3IP2, EEF1G, ARIH1, LDB3, CLEC4A, IL15, GADD45A, ATP5MJ, FGF23, NUMB, PHKB, ATP2A2, CD86, TFRC, SOD2, BAZ1A, FGD1, ATP6V1A, FCER1G, VAV2, PDK1, CDC42, RANBP3, MRTFA, FLNA, EEF1E1, CASP1, MIB1, GAB1, MDC1, PTGS2, FKBP2, PPP1R12C, ARFGAP1, AIF1, CASQ1, VEGFA, HMGA1, APC, UBE2H, PLD1, VNN2, TBC1D10C, CAT, ZNF800, GSTP1, PPFIA1, GDF15, WTAP, CYP2E1, TNFSF11, LPL, BAIAP2, IDE, ELN, RHOA, AGFG1, AFTPH, PTPN22, PPP1CA, ATF6, ALDH3A2, IL27RA, LY9, CAPN2, EDNRA, ALDOB, MERTK, SERPINC1, FEN1, PPP2CA, ERCC4, TYK2, ATF2, MTG1, IL18R1, HLA-F

Column: srep35815-s3.xls-miR-20a-5p_Summary-III_Predicted_targets_differentially-expressed_in_PMBCs
Caption: Supplementary Excel File 2 (Dataset 2)
Genes (832): TMEM71, RBM12, PALLD, SPOPL, SNX3, MSH6, SPPL3, SPRED1, RBBP8, CD38, LCOR, BPNT2, LSM12, LDLRAP1, FCHSD2, POLR1E, PRRC1, PNPLA8, SASH3, CMPK1, DYNC2I1, TACC1, FHIP2B, FEM1C, GTF2H5, FBXL5, NFATC2IP, PGK1, MRPL20, MSI2, MRPL10, PMAIP1, NAB1, AGGF1, ATMIN, WASL, RNF38, TFAM, PSMB2, TNFRSF10A, MED14, ZNF274, STARD8, UQCRB, TENT5C, UTP4, GLO1, TMOD2, SIGLEC10, BNIP3L, SLC25A13, BRI3BP, OGG1, KAT2B, GPR183, SNRPD3, G3BP1, DFFA, NUFIP2, RUFY3, NARS1, TOX, TM9SF3, EAF1, ERLIN2, CNOT7, NAP1L5, SMAD5, VASP, NDEL1, PTMA, NT5C2, RALGPS1, PPM1D, RPS6KA2, DCTN4, EEF2K, SNRK, ZNF621, PTEN, RAB31, SIRT7, HBP1, DMTF1, WASHC4, QSOX2, BNIP2, FUT4, ACIN1, CPOX, SPARC, LPP, ESS2, DOCK11, UBN2, RRP15, TOR1B, AGL, MACIR, HSPA5, DPP3, HIPK2, ZFAND3, RB1CC1, MED23, ZFP91, TRAM1, AKAP13, AGK, FHL2, GTF3C3, XPR1, SNAP23, NEMP1, KPNB1, DENR, COBLL1, SLC11A2, PCNP, CDC23, ATP6V0E1, MAF1, OCRL, CCT5, POLR3A, RAB3IP, IKBIP, ST6GALNAC6, KPNA5, FAAP20, MFN1, MRPL22, CHUK, TGFBRAP1, FASTK, RRN3, ATPAF1, TIPARP, ZRANB2, RWDD1, DIAPH2, GATD1, YOD1, DNAJC10, DPYSL2, PTPN4, STIM2, ARIH1, DCP2, TES, MGAT2, SLC30A1, RPL23, RAB10, SPAG9, ACTR1A, RECK, SNX29, ANKRD13C, MAP3K8, MRPL24, GRIPAP1, ZNF746, ARFGEF1, RALBP1, PLCG2, MTPN, CASP8, NBEAL2, UBTF, NSUN3, MAP4K5, CD46, CCDC6, SNAP47, SWAP70, TCF12, PTAR1, RWDD3, BIRC6, MRPS24, SHPRH, CEP78, SSR1, M6PR, FBXW11, ZYG11B, GLTP, CDC40, HIBCH, CDCA7, BCAT1, NAPA, SPATA7, CLEC12A, RNF141, ITGA4, ACAT1, SLC2A3, USP15, PLEKHB2, CLIC4, FBXO28, CCS, PDGFC, RASSF2, NR2C2AP, ANTXR2, PRDM10, NMD3, MYO5A, RPL37A, NUP43, AGA, KATNAL1, SNX13, GNAZ, USP42, SH3BGRL2, USP46, YY1, RAB22A, PLEKHO2, TTC39C, GHITM, RTL5, LMO4, PCCB, TCF7, SNTB1, ALG9, SNX27, MKNK2, ABHD2, DCUN1D4, TLR7, DOCK7, GRSF1, DDX17, DMAC2L, MAP3K3, SDAD1, TMEM170B, DENND4A, UBE3C, AKIRIN1, ARHGEF3, AMMECR1, HDAC4, DERA, NR3C1, MCFD2, PPP1R10, PRDM8, TMEM128, PBXIP1, USP10, MRTFA, ADNP, VPS25, ZDHHC23, VEZT, INTS6, PTGER4, FURIN, GSPT1, SLC35A5, BBS7, RPS17, TMEM170A, LRRC58, LSM3, SLC36A4, CCDC24, DNAJB9, BTG3, RPL35A, SUSD1, AHCTF1, ZNF385A, ZMIZ1, VPS8, RPS9, PWWP2B, LRRC57, EIF4A2, UBE4A, GMFB, KLHL24, PPIE, RRAS2, NUCKS1, UBE2Z, TMEM183A, MBNL1, ANKRD36, IFNAR2, FBXL3, CHMP2B, ATRX, ARPP19, USP3, TRAF3IP2, NFIC, SLMAP, REEP5, ZNF585A, SEC62, MAL, CAMSAP1, MLLT10, PHF11, RAMAC, JMJD1C, TRAK1, EEPD1, ZNF680, KIF1B, MEGF9, TSC22D3, ZNF644, TLK1, PTGS1, TSC1, PDZD8, IRF1, ISOC1, NCOA7, RAB11FIP5, CBX5, BCL6, AKAP11, INTS5, PIK3CD, VCPIP1, GET1, KCNH8, ZNF684, VASH1, CCPG1, MRPL32, FOXK1, NFKB1, OTUD6B, CXCL5, ATXN1, SNX16, SMARCA5, CLTC, NT5E, YWHAQ, SYNJ1, SLC38A9, HYOU1, UBE2Q2, SOX4, DENND10, HLA-DPA1, SLC4A7, CYBB, CPD, ZBTB33, VCL, ZNF827, GNL3L, SLC30A5, ACSL4, RAB2B, DPP9, RAB8B, CBR4, LRATD2, OTUD1, DUSP22, CSPP1, SYT11, DNM2, MYNN, TSHZ3, RPS23, MRI1, BMP2K, PDE5A, SLC35A1, MKRN1, KHDRBS1, NHSL2, NCOA1, ERH, MAP3K11, RPS29, ACTR1B, DNAJC15, SLC71A1, PBX3, MTMR10, RHOT1, SERINC1, ZFHX3, HECA, RPL36AL, UBE2D3, ZFP36L1, HMGCR, CDK5R1, FAM8A1, EIF4G2, CHD9, PLAC8, PON2, BRD3, FSAF1, KLHL2, EIF3F, LRP10, MRPL19, COMMD2, FNDC3A, DPY19L1, GNAI3, ZBTB4, MINDY3, RFX7, PSMD12, DEGS1, OXA1L, CALML4, MMAA, NPLOC4, ACYP1, GBF1, CHM, PHACTR4, FAM89A, GPR137B, UHMK1, ERF, ABHD15, CAMK2N1, ST8SIA4, PPP3R1, TGFBR3, LARP1B, ACSL3, PITPNA, LILRB1, ATP2B1, MERTK, DIPK2A, RETREG2, AFF3, DDX46, NRBP1, FBXW7, ADGRE2, SACS, AGPAT4, PNKD, GBP2, SCD, VNN2, ZMPSTE24, ZNF589, EVI2A, C6orf120, NFAT5, ADCY3, NIPA1, STK3, MRPL47, MAP3K1, ITGB1, VKORC1L1, FOXJ2, CTDSPL, DHRS12, FAM13A, ITPRIPL2, MBP, CDK6, ATG5, PIK3R1, STX6, STX7, CSNK1G1, HPGD, PELO, ACSL1, HS2ST1, AIDA, FBXO9, BTBD7, BMPR2, SS18, APBB1IP, PRNP, SCAMP2, AFTPH, SNURF, MRM3, MED6, ZZZ3, PHF1, APPBP2, C5, SNCA, ZNF74, KLHL20, SPIRE1, CCDC93, SLC16A6, CHD6, CRTC3, PSMA2, MIER1, OXR1, EFR3A, SAR1B, TCF3, SLFN11, FOXJ3, ZNF207, ATP1B3, ECHDC1, WNK1, PPP4R3B, SET, PIGP, MAK16, CCDC90B, IDS, GCNT2, USP9X, COG6, XPO4, FZD1, GMEB1, PNO1, MICOS13, ETF1, SLC30A7, ACADM, PIAS2, RAPGEF2, DUSP8, ANKRD28, RAB11A, SIRT1, LYRM1, FBXO11, KIF5C, JAZF1, RBBP7, DDHD2, SRP72, N4BP2L1, FYN, B4GALT5, DENND11, PREX1, CNOT1, PLEKHA1, RNF4, ATP6V1G1, ZNF318, ARID5B, SPTLC1, RNH1, ZNF532, FAF2, PPP3CA, CYBA, RASA1, PPARD, PAPOLA, ADO, TXN, TANK, PAM, CHD4, SLC49A4, CANX, SP4, PRPF40A, TMEM127, SEPTIN11, TLE4, CANT1, SRPK1, KLF11, VPS13C, RALGAPA1, CAPN2, PRKCB, PLAGL2, COMMD8, ST13, RPL7L1, CEP68, PIGH, PTGR3, MTMR3, PAF1, SPEN, TOMM20, TTC13, CCDC25, PSMF1, ZNF800, CAPZA2, ADAR, TMEM167A, SELPLG, EEIG1, ARL1, DPP4, HABP4, WWP1, KIAA0232, NHLRC2, RNASEH2B, MGAT4A, PHKB, ATP8B4, MFN2, SRI, RHOA, CCDC137, MAGEF1, RAP2C, FEZ2, SPAST, ABRAXAS2, MS4A7, ABI1, BTBD3, CYB561D1, PTPRE, RPS15A, BRPF3, TC2N, RBM12B, FHIP2A, IL12A, LYRM2, PTBP2, PCNX1, LSM8, ORAI1, PABIR2, PDCD10, XRN1, ZNF559, BLTP3A, GALC, WAC, BIRC3, E2F3, RAP1B, TBC1D9, LBH, CILK1, GMPR2, PTK2, RIF1, REPS2, NCK2, MRPL21, KCTD9, GPN3, USP37, GAPVD1, SLC25A43, VAV3, LDLR, CYP20A1, KPNA4, ZNF831, NIN, ZNF627, UTP23, MTHFR, STAU1, HINT3, TIFA, SLC44A1, UBR5, FBXO21, HLA-DPB1, SNX11, DCUN1D1, SSBP2, FECH, ABLIM1, CLPTM1, IFRD1, PSME4, PPP4R1, APPL1, TIPE1, FAM53C, RAD23B, GFPT1, PPP2CA, TMEM218, NLRP1, TIAM2, MFHAS1, KIAA0513, EIF5A2, RNF19A, ZNF280D, FAM149B1, SELENOT, SLFN5, STOM, MAT2B, ABCB9, VPS50, ACOT9, HEBP1, UBE2N, CKAP2, KBTBD2, PLAA, PAK2, ANGEL2, EPRS1, SEPTIN7, DBN1, IDE, EIF3M, CAPRIN1, USP8, SNAPC3, DIP2B, ZMYM4, MAPK1, CIC, MRPL42, DENND4C, PDPK1, WDR41, PIGN, NETO2, FOXP1, SERF1B, CLSTN1, JOSD1, BRWD1, CCDC50, DIP2A, MBNL2, CHPT1, GAS7, FNDC3B, LIMS1, POFUT1, UPF3A, TMEM9B, FNBP1, PIGK, VPS26A, TBC1D10C, KLHL12, CSTB, HPS5, KYNU, GK5, RYK, VAMP4, RP2, SYNCRIP, TSLIG2, ARID4B, STRAP, SLC35E3, MTRF1, LMBR1, HIF1A, SMAD7, SLC35A3, COMMD6, CGRRF1, ANKRD17, PHAX, UBE3A, ACTR10, SLK, VRK1, ATL3, UBE2J1, CNOT8, RACGAP1, EXOC4, ERO1A, ZNF25, RETREG1, PATE2, PREPL, DYRK2, CCNG2, ANKRA2, NOTCH2, LAPTM4A, ADARB1, BTAF1, MTMR9, ATF6, DEAF1, KGD4, UBR4, CEP192, SRPK2, COX7C, KBTBD8, TMEM177, BTF3L4, CPEB3, PTK2B, CLIP1, BID, TRIM33, RNASEL, ADD1, DNASE2, SFT2D2, SNTB2, OGFOD1, MBNL3, PAQR3, TMED5

Column: srep35815-s3.xls-miR-20a-5p_Summary-IV_Predicted_targets_within_IPA_genes_sets_and_differentially-expressed_in_PBMCs
Caption: Supplementary Excel File 2 (Dataset 2)
Genes (195): PGK1, PPP3R1, SET, PHF1, ITGA4, GLO1, CEP68, PITPNA, PIK3R1, LDLR, ATXN1, IFNAR2, TGFBR3, PTGS1, HSPA5, SIRT1, IFRD1, ECHDC1, RNASEL, CXCL5, AFF3, CALML4, MERTK, PHF11, TBC1D10C, MGAT2, SNX3, UQCRB, RBM12B, KIF1B, PTMA, SNRK, GMEB1, ACSL1, SNTB1, ZNF532, GRSF1, NFKB1, MAP3K3, ST8SIA4, SYNCRIP, PTEN, CDK6, PPP2CA, ATG5, SELPLG, KYNU, PLEKHA1, SLC2A3, RHOA, IDS, NR3C1, BIRC3, TACC1, FURIN, NFAT5, BNIP2, HDAC4, RAB31, LARP1B, CHUK, TCF7, ZFHX3, IRF1, ORAI1, ACAT1, DNAJB9, FBXL5, VCL, DPYSL2, GMFB, RAD23B, DPP4, GBP2, NETO2, ATF6, CSTB, FASTK, RRN3, PPARD, HIF1A, MIER1, PPP3CA, NOTCH2, ARIH1, HPGD, UBE3A, HMGCR, CAPN2, PDE5A, AKAP13, C5, CHM, BCAT1, DDX17, SMAD7, DMTF1, PDGFC, MFN2, HLA-DPB1, SYNJ1, BID, MFHAS1, AFTPH, VAV3, PSMB2, IDE, BMPR2, UBE2D3, OCRL, PIGN, WNK1, NLRP1, GTF3C3, TMED5, RRP15, CCDC50, TSC22D3, RPS17, BRWD1, FAF2, RUFY3, CD38, TCF3, RALGAPA1, ERH, RAB10, SNCA, MS4A7, SLFN5, PRKCB, ADARB1, FNDC3B, PIK3CD, YY1, BNIP3L, TBC1D9, CPD, SCD, NAPA, TANK, IL12A, ADD1, PRNP, BTBD7, SEC62, TSC1, CYBA, TNFRSF10A, CD46, ZNF800, SPRED1, M6PR, CASP8, TRAM1, BCL6, TMEM127, SSBP2, PTGER4, UBE2N, ATMIN, MAP3K8, TLR7, TRAF3IP2, PTK2B, ZNF827, USP15, ZNF207, PBX3, MBP, MRTFA, DENND11, SPARC, ZNF274, STAU1, DNASE2, ABLIM1, HLA-DPA1, ATL3, TGFBRAP1, MTHFR, MYNN, PHKB, CHD4, TXN, CDK5R1, PLCG2, RECK, LMO4, NT5E, GNAI3, FYN, VRK1, VNN2, CYBB
